Paper: PMC4558850
Source: Rummagene, which extracts columns of genes from supplementary tables. Genes are given as human symbols even where the study used another organism, and not in the table's order.

Column: supp_evv132_Bauernfeind-SupplementaryDataset1.xlsx-proteins_ACC-Normalized_protein_expression_in_ACC; supp_evv132_Bauernfeind-SupplementaryDataset1.xlsx-proteins_CN-Normalized_protein_expression_in_CN
Caption: Supplementary Data
Genes (708): A2M, AARS1, ABAT, ACAD8, ACADVL, ACAT2, ACLY, ACO2, ACOT13, ACOT7, ACSL6, ACTA1, ACTA2, ACTBL2, ACTG1, ACTN2, ACTR3C, ACYP2, ADAMTS12, ADD1, ADD2, ADD3, ADISSP, AFF2, AGL, AHCYL2, AHSA1, AK1, AK3, AK4, AK5, AKR1A1, AKR1B1, AKR1B15, AKR7A2, ALB, ALCAM, ALDH1B1, ALDH1L1, ALDH2, ALDH4A1, ALDH5A1, ALDH6A1, ALDH7A1, ALDH9A1, ALDOB, ALDOC, ALOX5, AMIGO3, AMPH, ANK2, ANKLE2, ANKRD63, ANXA2, ANXA5, ANXA6, ANXA7, AP1B1, AP2A1, AP2A2, AP2M1, AP3B2, APC2, APOA4, APOB, APOE, APOO, APP, AQP4, ARF3, ARFGEF2, ARG1, ARHGAP1, ARHGAP35, ARHGEF11, ARHGEF7, ARMC8, ARRB1, ASAH1, ASRGL1, ATL1, ATP12A, ATP1A1, ATP1A2, ATP1A3, ATP1A4, ATP1B1, ATP2A1, ATP2B1, ATP2B2, ATP2B3, ATP4A, ATP5F1A, ATP5F1B, ATP5MGL, ATP5PB, ATP6AP2, ATP6V0A1, ATP6V1B1, ATP6V1E2, ATP8A1, AUH, BANP, BASP1, BCAN, BCAS1, BIN1, BLVRA, BLVRB, BRD10, BSG, BSN, C1QBP, C9, CA1, CA2, CACNA2D1, CADM2, CADM3, CADM4, CALB2, CALR, CAMK2A, CAMK2B, CAMK2G, CAMKV, CANX, CAP1, CAP2, CAPN2, CAPNS1, CAPZB, CBR3, CCDC136, CCDC144A, CCDC149, CCDC27, CCHCR1, CCP110, CCT3, CCT8, CD101, CD200, CD38, CD47, CD59, CD9, CD99, CDC37, CEACAM4, CEMIP2, CEND1, CEP164, CEP89, CFAP53, CFTR, CHCHD3, CHST9, CIBAR2, CLDN11, CLEC11A, CLTA, CLTB, CLTCL1, CLU, CNDP2, CNTN1, COL4A3, CORO1A, COX5A, COX6C, COX7A2, CPE, CPLX2, CPNE6, CPNE7, CPNE9, CPT2, CRMP1, CRYAB, CRYM, CRYZ, CS, CSTB, CTSD, CTTN, CUTA, CUX2, CYB5B, CYB5R3, CYC1, CYFIP2, CYP4Z1, DBN1, DBNL, DCLK2, DCTN1, DCTN2, DCX, DDAH1, DDAH2, DDR2, DDTL, DDX1, DDX17, DDX23, DDX43, DECR1, DEFA3, DENND4A, DGKB, DGLUCY, DHDH, DHX30, DLAT, DLG1, DLG2, DMTN, DNAH2, DNAH5, DNAI4, DNAJC6, DNASE1L1, DNM1, DNM3, DPP6, DPYSL4, DPYSL5, DYNC1H1, DYNC1LI2, ECEL1, ECH1, ECHS1, EEF1A1, EEF1B2, EEF1G, EEF2, EHD2, EIF4B, EMILIN2, ENPP1, ENPP6, EPB41L1, EPB41L3, EPDR1, EPHB6, EPHX1, EPN1, ERICH5, ERMN, ERP29, ESD, ETFA, ETFB, FAHD2A, FAN1, FARSB, FBXO2, FGG, FH, FHAD1, FHDC1, FHL1, FKBP2, FKBP4, FLOT1, FLT1, FN3K, FNDC3A, FSCB, FTH1, FTL, GAD2, GALNT2, GANAB, GAPDHS, GARRE1, GAS2L2, GATD3, GCC2, GDA, GDAP1, GDI2, GIMAP8, GIT1, GLIPR2, GLO1, GLUD1, GLUD2, GNA13, GNA14, GNAL, GNAS, GNB3, GNB5, GOT2, GPI, GPR158, GPX4, GSN, GSR, GSS, GSTM2, GSTM3, GSTO1, GSTP1, GSTT2B, GUCY2D, GUK1, H2BC1, H2BC13, H3-4, HADH, HADHA, HADHB, HAGH, HAPLN1, HAPLN2, HBA1, HBB, HBD, HDHD2, HEPACAM, HK1, HKDC1, HMGB1, HNRNPA1, HNRNPH1, HP, HSP90AA1, HSP90AB1, HSP90B1, HSPA12A, HSPA1A, HSPA2, HSPA4, HSPA4L, HSPA6, HSPA8, HSPD1, IARS2, ICAM5, ICE2, IDH2, IDH3A, IDH3B, IDH3G, IGSF8, INA, IQGAP2, IRS2, ITGA8, KBTBD11, KCNAB2, KDR, KHSRP, KIAA0513, KIF27, KIF2A, KIF5C, KMT2A, KRT1, KRT10, KRT2, KRT32, KRT4, KRT7, KRT75, KRT76, KRT77, KRT8, KRT80, KRT9, L1CAM, LAMB4, LANCL1, LANCL2, LDHA, LETM1, LGSN, LHPP, LMNA, LMNB1, LRRFIP1, LZTFL1, MAG, MAGEF1, MAOA, MAOB, MAP10, MAP1A, MAP1B, MAP1LC3B2, MAP2, MAP4, MAP6, MAP6D1, MAP9, MAPK4, MAPRE2, MAPT, MARCKS, MBP, MCCC2, MDH1, MDH1B, MDH2, ME2, ME3, MED12L, METAP1D, METTL3, MGA, MGLL, MGST3, MIF, MKS1, MMUT, MOG, MT-ATP6, MT-CO2, MTHFD1, MYADM, MYH11, MYH9, MYL6, MYL6B, MYO5A, MYOZ2, NADK2, NAP1L4, NAV3, NCAM1, NCAM2, NCAN, NCEH1, NCF2, NCOR1, NDRG1, NDRG2, NDUFA10, NDUFA13, NDUFA2, NDUFA9, NDUFB10, NDUFB9, NDUFC2, NDUFS1, NDUFS2, NDUFS3, NDUFV1, NDUFV2, NECAP1, NECAP2, NECTIN1, NEFH, NEFM, NFASC, NGEF, NHERF1, NINL, NIPSNAP1, NIPSNAP3B, NME1, NNT, NOS3, NPHS1, NQO1, NRCAM, NSF, NTM, NUCLEOLIN, NUDC, OGDHL, OMG, OPA1, OPCML, OXCT1, OXR1, OXSR1, P4HB, PABPC1, PACSIN1, PAFAH1B1, PAK3, PALM, PANK1, PARK7, PCBP3, PCMT1, PDE10A, PDE1A, PDE1B, PDE2A, PDGFRA, PDGFRB, PDHA2, PDXK, PDXP, PFKP, PFN1, PGAM4, PGD, PGK2, PGLS, PGM1, PGM2L1, PHACTR1, PHGDH, PHYHIPL, PKLR, PLEC, PLIN1, PLLP, PLXNA1, PMPCB, POTEF, POTEI, PPIA, PPIAL4C, PPIB, PPM1D, PPP1CA, PPP1R1B, PPP1R7, PPP2R1B, PPP2R2B, PPP3CA, PPP3CC, PPP5C, PRDX4, PRDX5, PRKAR2A, PRKCA, PRKCG, PRNP, PROSER3, PRRT2, PRUNE2, PSD2, PSD3, PSMB4, PSMB6, PTCD1, PTGDS, PTPA, PTPN5, PTPRN2, PTPRZ1, PYGM, QDPR, RAB15, RAB1B, RAB33B, RAB3B, RAB3D, RAB5A, RAB6A, RAB6C, RAC2, RAP1GAP, RAP1GDS1, RAP2A, RASAL2, RBM7, RCAN1, REDIC1, REST, RFX6, RIDA, RNH1, RPGR, RPH3A, RPS3, RTN1, RTN3, RTN4, SAGE1, SAMM50, SAR1B, SAT2, SCG2, SCRN1, SDHA, SEC11A, SECISBP2L, SELENBP1, SEPTIN4, SEPTIN6, SEPTIN8, SEPTIN9, SERPINA7, SERPING1, SFXN1, SGSM1, SH3GL1, SIRPA, SIRPB1, SLC12A5, SLC1A3, SLC25A12, SLC25A22, SLC25A24, SLC25A5, SLC25A6, SLC2A1, SLC2A14, SLC32A1, SLC3A2, SLC44A1, SLC4A4, SLC6A1, SLC6A17, SLC8A2, SNAP25, SNAP91, SNCA, SNCG, SNX19, SOD2, SPG7, SPR, SPTB, SPTBN2, ST13, STX2, STX7, STXBP1, STXBP5, SUCLA2, SUCLG1, SUMO4, SV2A, SV2B, SYN1, SYN3, SYNGR1, SYNGR3, SYNJ1, SYNM, SYNPO, SYP, SYT12, SYT2, SYT5, TACC2, TALDO1, TBCC, TCP11L2, TET1, TF, TH, THSD1, TIGD4, TKT, TLN2, TMOD2, TNC, TNR, TOLLIP, TOMM70, TPD52, TPD52L2, TPI1, TPM1, TPP1, TPPP, TPPP3, TRAP1, TRIM2, TUBA1A, TUBA3E, TUBAL3, TUBB, TUBB1, TUBB2A, TUBB3, TUFM, UBA1, UBA7, UBC, UBE2NL, UBQLN1, UGT1A3, UHRF1, UQCRC2, UQCRFS1, UQCRH, USP34, VAT1, VAT1L, VCAN, VGF, WDR1, WDR37, WDR47, WDR81, WFDC6, XIRP1, XPNPEP3, XYLT2, ZC3H12B, ZNF135, ZNF438, ZNF567, ZRANB3, ZSWIM3, ZSWIM9

Column: supp_evv132_Bauernfeind-SupplementaryDataset1.xlsx-proteins_ACC-Unnamed_1; supp_evv132_Bauernfeind-SupplementaryDataset1.xlsx-proteins_CN-Unnamed_1
Caption: Supplementary Data
Genes (365): ABCD2, ACAD8, ACLY, ACOT7, ACSL6, ACTA1, ACTG1, ACTN2, ACYP2, ADD1, ADD2, AFF2, AGL, AHSA1, ALCAM, ALDH2, ALDH5A1, ALDOB, ALDOC, AMPH, ANK2, ANXA2, ANXA5, ANXA6, ANXA7, AP1B1, AP2A1, AP2A2, AP2M1, AP3B2, APC2, APOA4, APOB, APOE, APOO, AQP4, ARF3, ARFGEF2, ARMC8, ARRB1, ASAH1, ATP4A, ATP6AP2, ATP6V0A1, B3GALT4, BANP, BASP1, BCAS1, BIN1, BLVRB, BSN, C1QBP, CADM2, CADM3, CADM4, CALB2, CALR, CAMKV, CAP1, CAP2, CAPZB, CBR3, CCP110, CD101, CD38, CD47, CD59, CD9, CD99, CDC37, CEMIP2, CEP89, CFTR, CHST9, CMC1, CNDP2, CNTN1, COX5A, COX6C, CPLX2, CPNE6, CPNE7, CPNE9, CPT2, CRYAB, CRYM, CUTA, CUX2, CYB5B, CYP21A2, DBNL, DCLK2, DCTN1, DCTN2, DCX, DDAH1, DDAH2, DDR2, DDTL, DDX1, DDX17, DDX23, DDX43, DECR1, DGKB, DHDH, DHX30, DLG1, DLG2, DNAI4, DPP6, ECEL1, ECH1, EEF1B2, EEF1G, EEF2, EHD2, ENPP1, ENPP6, EPDR1, EPHB6, EPN1, ERP29, ETFA, ETFB, FAN1, FBXO2, FHAD1, FHDC1, FHL1, FKBP2, FKBP4, FLOT1, FN3K, FSCB, GANAB, GATD3, GCC2, GDAP1, GIT1, GLIPR2, GNA13, GNA14, GNAL, GPX4, GRIK4, GSTM2, GSTM3, GSTO1, GSTP1, GSTT2, GUCY2D, HADHA, HADHB, HAGH, HBB, HBD, HDHD2, HK1, HKDC1, HMGB1, HSPA8, ICAM5, ICE2, IDH3A, IDH3B, IDH3G, IGSF8, IRS2, KHSRP, KIF27, KIF2A, KIF5C, KMT2A, KRT7, KRT8, L1CAM, LAMB4, LDHA, LETM1, LGSN, LHPP, LMNA, LMNB1, MAG, MAP1A, MAP1B, MAP2, MAP4, MAP6, MAP9, MAPT, MBP, MCCC2, MDH1B, MGLL, MGST3, MIF, MKS1, MOG, MRS2, MT-ATP6, MT-CO2, MT-CYB, MYADM, MYH11, MYH9, MYL6, MYL6B, MYO5A, MYOZ2, NAV3, NCAM1, NCAM2, NCAN, NCEH1, NCF2, NCOR1, NDRG1, NDRG2, NECTIN1, NEFH, NEFM, NFASC, NGEF, NINL, NME1, NOS3, NPHS1, NQO1, NRCAM, NSF, NTM, NUDC, ODAD4, OGDHL, OMG, OPA1, OPCML, OXR1, OXSR1, P4HB, PABPC1, PAFAH1B1, PAK3, PALM, PANK1, PARK7, PCBP3, PDE1A, PDE1B, PDE2A, PDXK, PGAM4, PGK2, PGM1, PHGDH, PLEC, PLIN1, PLLP, PMPCB, POTEF, POTEI, PPIA, PPIB, PPM1D, PPP1CA, PPP5C, PRDX4, PRDX5, PRRT2, PSD2, PSD3, PTCD1, PTGDS, PTPA, PYGM, QDPR, RAB15, RAB35, RAB3B, RAB3D, RAB5A, RAB6A, RAB6C, RAC2, RAP1GDS1, RAP2A, RASAL2, RBM7, RCAN1, REST, RFX6, RIDA, RPGR, RTN1, RTN3, RTN4, SAGE1, SAMM50, SAR1B, SAT2, SCG2, SCN2A, SCRN1, SECISBP2L, SEPTIN4, SEPTIN6, SEPTIN8, SEPTIN9, SFXN1, SGSM1, SIRPA, SLC32A1, SLC44A1, SNAP91, SNX19, SPAG1, SPG7, STX2, STX7, SUMO4, SV2A, SV2B, SYN1, SYN3, SYNJ1, SYNPO, SYT12, SYT2, SYT5, TACC2, TBCC, TET1, THSD1, TIGD4, TKT, TLN2, TMOD2, TPD52, TPD52L2, TPM1, TPP1, TPPP, TPPP3, TRAP1, TRIM2, TUFM, UBA1, UBA7, UBC, UHRF1, UQCRC2, UQCRH, VAT1, VAT1L, VCAN, VGF, WDR1, WDR37, WDR47, WDR81, WFDC6, XIRP1, XYLT2
